Source: Rummagene, which extracts columns of genes from supplementary tables. Genes are given as human symbols even where the study used another organism, and not in the table's order.

Genes (15): IL10, TET3, DNMT1, B2M, TET1, FOXO1, GNAS, DNMT3B, CNR2, CD93, IL6, IL1R1, TET2, DNMT3A, CNR1
Column: 41398_2025_3419_MOESM1_ESM.docx-0-Target_genes

Paper: PMC12162825
